Source: Rummagene, which extracts columns of genes from supplementary tables. Genes are given as human symbols even where the study used another organism, and not in the table's order.

Genes (8): KCNE1, KCNJ3, KCNJ5, KCNJ9, KCNK16, KCNQ1, KCNV2, KCTD12
Column: 1471-2164-14-470-S1.docx-0-Table_S1_True_gene_duplications_and_erroneously_identified_duplications_in_the_zebra_finch_genome_1
Caption: in bold/underlined have dN/dS values > 2X Average for K-Channel set (see Additional file **1**)  Additional file 1An Excel file containing 5 separate sheets (Table S1-S5) that document specific Zebra finch K-Channel: (Table S1) Gene duplications, (Table S2) Gene deletions, (Table S3) Genes with alleles, (Table S4) Proteins with amino acid insertions/deletions, and (Table S5) Genes with high dN/dS values  Click here for file

Genes (20): KCNA7, KCNAB3, KCNC3, KCND1, KCNE2, KCNE5, KCNH2, KCNH3, KCNIP3, KCNJ14, KCNK3, KCNK4, KCNK6, KCNK7, KCNMB3, KCNN4, KCNU1, KCTD11, KCTD13, KCTD19
Column: 1471-2164-14-470-S1.docx-1-Rev_HUGO_term

Genes (11): KCNH7, KCNH8, KCNJ6, KCNJ8, KCNK10, KCNK18, KCNQ1, KCNQ2, KCTD4, KCTD7, KCTD9
Column: 1471-2164-14-470-S1.docx-2-HUGO

Genes (15): HCN1, KCNA4, KCNA6, KCNAB2, KCNB2, KCNC4, KCND3, KCNG3, KCNH1, KCNIP2, KCNJ16, KCNK13, KCNK5, KCNT2, KCTD20
Column: 1471-2164-14-470-S1.docx-3-Table_S4_Zebra_finch_predicted_K-channel_proteins_with_amino_acid_insertions_deletions_indels_as_compared_to_chicken_orthologs

Genes (15): KCNAB1, KCNC2, KCNC4, KCNG2, KCNIP2, KCNK10, KCNK16, KCNK17, KCNK18, KCNK5, KCNMB1, KCNN2, KCNRG, KCTD18, KCTD3
Column: 1471-2164-14-470-S1.docx-4-Table_S5_Zebra_finch_predicted_K-channel_proteins_with_high_dN_dS_ratio_values_as_compared_to_chicken_orthologs

Genes (100): HCN1, HCN2, HCN3, HCN4, KCNA1, KCNA10, KCNA2, KCNA3, KCNA4, KCNA5, KCNA6, KCNAB1, KCNAB2, KCNB1, KCNB2, KCNC1, KCNC2, KCNC4, KCND2, KCND3, KCNE1, KCNE3, KCNE4, KCNF1, KCNG1, KCNG2, KCNG3, KCNG4, KCNH1, KCNH4, KCNH5, KCNH6, KCNH7, KCNH8, KCNIP1, KCNIP2, KCNIP4, KCNJ1, KCNJ10, KCNJ11, KCNJ12, KCNJ13, KCNJ15, KCNJ16, KCNJ2, KCNJ3, KCNJ4, KCNJ5, KCNJ6, KCNJ8, KCNJ9, KCNK1, KCNK10, KCNK12, KCNK13, KCNK15, KCNK16, KCNK17, KCNK18, KCNK2, KCNK5, KCNK9, KCNMA1, KCNMB1, KCNMB2, KCNMB4, KCNN1, KCNN2, KCNN3, KCNQ1, KCNQ2, KCNQ3, KCNQ4, KCNQ5, KCNRG, KCNS1, KCNS2, KCNS3, KCNT1, KCNT2, KCNV1, KCNV2, KCTD1, KCTD10, KCTD12, KCTD14, KCTD15, KCTD16, KCTD17, KCTD18, KCTD2, KCTD20, KCTD21, KCTD3, KCTD4, KCTD5, KCTD6, KCTD7, KCTD8, KCTD9
Column: 1471-2164-14-470.nxml--Revised_HUGO_term
Caption: Our search resulted in the identification of **1**  Potassium channels genes in the zebra finch genomeKCNA1KCNA2KCNA3KCNA4KCNA5KCNA6KCNA10KCNAB1KCNAB2KCNB1KCNB2KCNF1KCNG1KCNG2KCNG3KCNG4KCNS1KCNS2KCNS3KCNV1KCNV2KCNV2LKCNC1KCNC2KCNC4KCND2KCND3KCNIP1KCNIP2KCNIP4KCNH1KCNH4KCNH5KCNH6KCNH7KCNH8KCNE1KCNE1PKCNE3KCNE4KCNQ1KCNQ1LKCNQ2KCNQ3KCNQ4KCNQ5KCNMA1KCNMB1KCNMB2KCNMB4KCNN1KCNN2KCNN3KCNT1KCNT2KCNJ1KCNJ2KCNJ3KCNJ3LKCNJ4KCNJ5KCNJ5/9 LKCNJ6KCNJ8KCNJ9KCNJ10KCNJ11KCNJ12KCNJ13KCNJ15KCNJ16KCNK1KCNK2KCNK5KCNK9KCNK10KCNK12KCNK13KCNK15KCNK16KCNK16LKCNK17KCNK18HCN1HCN2HCN3HCN4KCTD1KCTD2KCTD3KCTD4KCTD5KCTD6KCTD7KCTD8KCTD9KCTD10KCTD12KCTD12LKCTD14KCTD15KCTD16KCTD17KCTD18KCTD20KCTD21KCNRG

Paper: PMC3711925
